Paper: PMC12274097
Source: Rummagene, which extracts columns of genes from supplementary tables. Genes are given as human symbols even where the study used another organism, and not in the table's order.

Column: APS2025-5946648.nxml-Table_4-Indegree
Genes (6): EGFR, KIT, MAPK3, MDM2, STAT3, TP53
